Gene lists read by software from the paper's tables and supplementary files (Rummagene). Names were converted to human gene symbols, whatever the organism studied; row order is not kept.

Genes (950): MRPS12, MDH2, PYCARD, PSMD9, TYW5, ZNF701, ID1, ZNF160, CCDC7, MAPKAPK2, ZNF551, NEDD8, IDH3B, TMEM181, RP9, EIF5A, MPDU1, PDZK1, NDUFS7, NTMT1, UBN2, DNAJC8, ZMYM1, ZNF525, CENPX, PSMD4, CHCHD2, NELFE, DAP3, PSME1, NDUFS6, USP34, CNTN2, ABCF1, SLC16A4, ZNF699, CCDC124, RPL4, AAMP, ISY1, EMD, SURF1, CLPP, PARK7, BTBD7, POLR2I, RPS14, ZNF852, HDDC2, ELOF1, ZNF587, PSMC5, AP2M1, CENPC, TMEM256, PSMD13, STIP1, TAF9, MED10, ZNF66, N4BP2L2, HSD17B10, SHKBP1, CUTA, MRPL34, NR1H2, TXNDC12, PET100, ZNF227, BCAS2, NDUFB8, MYL12A, BAD, SPCS1, TIMM23, ZNF891, TALDO1, SENP7, DBT, NOL7, KAT8, EEF1G, COMMD4, LAMTOR4, MRPL24, PRR14L, ZNF236, COPRS, TNIP2, CISD3, DNAJA2, ZNF484, ATP5PO, ATP5F1E, ZNF141, SDF2, TRIAP1, ATP5F1B, RPL26L1, EAPP, ZNF628, PFDN2, SF3B2, PSMB10, FBXL4, SLC3A2, RPL6, COPS9, RAB5IF, PSMA5, PSMB4, PPIF, PHB2, CNBP, C1orf35, ATG2B, ARFIP2, ATP6V1F, RFC2, SNAPIN, COXFA4, RTF2, RPL14, SYF2, SAT2, UQCRH, UXT, NFKBIB, RACK1, IRAK1, PHC3, OTUB1, AKAP5, UQCRQ, MRGBP, JUND, RPL19, RABAC1, BBLN, UBC, ARL13A, EIF4H, TXNDC17, SS18L2, ENSA, ZNF611, CD63, PSMD1, NOP10, RNPS1, GPATCH2L, MRPL22, SETD5, ILF2, PEF1, MCRS1, STX10, ITPA, EMC7, ZBED6, PPP1CA, TIMM17A, TAMM41, TSR2, COX16, MEA1, DDRGK1, MIEN1, SIRT6, RPL26, MRPL20, PSMD7, COX5A, C3orf49, CLTA, ZNF17, AURKAIP1, RAD23A, CEP295, RPS15, PSMB6, COPS6, SSR4, COX8A, SPATA2L, GSTO1, RPL7A, ECH1, PSMC1, UQCR10, ETF1, RPS12, ZDHHC4, CSRNP2, POLE4, CREB3, SF3B4, OCEL1, COMTD1, MAP7D1, DRC5, COMMD9, RAN, SDSL, RANGRF, MZT2B, ZNF573, ZNF780B, ASH1L, EPG5, UCK1, YKT6, VPS13B, TRAPPC4, CDC42, EIF3G, BLOC1S2, AGO2, COX5B, HMG20A, RHOG, PSMB2, BAX, LYPLA2, ANAPC11, KCMF1, NDUFB10, ARFGEF1, RPLP2, PEX39, PRADC1, TRAPPC3, TSPO, APRT, GNG5, SLC25A6, MORN2, TMEM260, LGALS9, KCNIP4, ATP5F1C, MRPL23, RPL3, THAP6, HDDC3, NUP93, PSMG2, NXT1, ZNF45, CTDNEP1, ZNF221, CEP192, CSRNP1, ZNF675, SELENOH, FTSJ1, SMIM29, GPX4, TRAPPC11, PIKFYVE, COX7A2, RAE1, PPP1R7, LRCH3, MYL6, ZNF28, HDAC3, DDX28, C18orf21, COPE, DDX24, SCNM1, CHCHD10, FAU, TAS2R3, STK16, TIMM50, LRRC37B, MRPL11, ZFP69B, ZNF790, RPS7, CLP1, PMVK, RPL27A, NUDC, DNPEP, BANF1, SVBP, CSNK2B, ZNF708, ARPC4, PRR13, ALYREF, DDT, GFER, ANGPTL7, SRP14, COX6A1, TMEM208, DRAP1, COX7B, HAX1, ZFAND2A, STOML2, BIRC6, MAPRE1, PAF1, TOMM7, NDUFA12, C1orf122, ARPC1A, RPL28, SRSF9, SPATA31H1, REV3L, CWC15, LSM10, NT5C2, NUTF2, ZNF585A, RPL13A, POMP, BCAP31, SUCLG1, MED27, ZNF41, CHLSN, ZNF721, CDKN2D, PEAK1, BUD31, ARF1, CUEDC2, VDAC2, ATXN2, APPBP2, NAXE, STUB1, CAPNS1, POLR2J, MRFAP1, TRMT112, PPP4C, CCDC167, DYNLRB1, ZNF155, ECHS1, GDE1, ZNF638, TRAPPC1, PUS7L, RNF181, ZNF417, CDK12, RRAGA, SLC25A3, NDUFS8, NSMCE1, PPP1R14B, ZNF233, ANAPC16, ZNF347, RPL12, NDUFS3, BCL7B, CACYBP, ZNF382, UQCRFS1, AATF, SMG1, COX14, POLR2G, UBL7, PGLS, RNF169, THYN1, MYL12B, VCP, GPHRB, CEP170, EDF1, RPS17, DXO, TMEM160, NUDT2, GET3, CLTB, CCDC28A, EDDM13, DCXR, TCTA, RPL35, PIK3C2A, IK, ZNF26, ZBTB41, UBE2M, RALGAPB, COA3, SEM1, PPIH, AAGAB, TMEM205, ZNF234, PFN1, NDUFA1, BBIP1, ZNF235, RPL18, IDH3G, ZNF724, SSNA1, PDCL3, ZFP28, SRSF4, SNRPB2, ATP5MC2, NDUFA2, SH3GL1, CHMP1A, CYB561D2, CYC1, GPSM3, PSMB7, LSM4, ZNF749, UCHL3, COMMD7, DDX39A, PGK1, TOMM22, DGUOK, AGO3, MRPL18, ZCCHC17, HNRNPAB, ZNF805, ETFB, BID, FIBP, TAOK1, SERF2, TEX264, CITED4, STRAP, PAXX, HNRNPL, ZNF510, RTCB, ATRAID, HERC4, NPAT, MON2, AIF1, SNF8, DCTN3, NHP2, TBCB, GADD45GIP1, SCAND1, TBCC, ATP5F1D, PPM1G, MRPL36, EMC4, ZNHIT1, XRCC6, PHPT1, PABPN1, FAM50A, UBALD2, SAP18, RAC1, RPS24, AIP, ASXL2, PDRG1, TMEM59, ALG10, ZNF264, ZNF253, MRPL28, MYSM1, RPLP1, RFXANK, SART1, DHRS4, CKMT2, RPS9, SZRD1, ATP5MC1, CHCHD5, FRG1, PPIA, ARPC3, TXNL4A, FANCM, PFDN5, PSMC4, PMM2, LHX4, BAK1, NDUFAB1, RPL11, PCBD1, NDUFA6, MLYCD, MRPL4, ORC2, NDUFAF8, CLIC1, ZNF750, OAZ1, POMK, CFL1, TIMM17B, YJU2, PSMD2, MRPL40, WDR83OS, POLR2L, PRDX5, RPS19BP1, ENO1, TMEM11, ECI1, METTL26, ZNF770, ZNF616, ZNF169, SELENOK, ZNF567, TOR3A, ZNF460, ABHD14B, PSMC2, SLC25A5, RNF113A, RPL29, LSM3, KRT10, EI24, PAPOLG, ZNF397, ZNF559-ZNF177, FRYL, DCTN2, BICRAL, AQP11, LAGE3, EIF1, GDAP1L1, NDUFAF3, ANTKMT, ERC1, MOSPD3, MRPS34, SNRPF, UFC1, SELENOW, ZC3HAV1L, EIF3K, SOD1, MAD2L1BP, POLR3GL, NUDT16L1, RPS11, ADNP, CAPZB, TMUB1, ZNF593, MRPL51, ZNF782, ATP5MC3, BPTF, ZNF197, TMED9, UBA52, PHB1, COASY, SRRT, NUDT13, HINT2, RPS8, USP39, VMA22, HNRNPM, MRPL14, MRPL9, NGDN, SPDYE5, SLIRP, CST3, FDPS, RPS4X, MRPS24, KRIT1, RPL24, RNF187, VAMP2, ING2, GNRHR, EIF4A3, ECSIT, SNU13, ZNF223, GPX1, TXN2, TRIR, SSR2, PPP2CA, ATP5PB, ATP5MJ, ZNF124, AHSA1, SNRPA, EMC8, FAM32A, NKTR, NDUFS2, PRDX6, BNIP1, SNRPD2, RELA, ZFP30, TNRC6B, THOC7, RBX1, GOSR1, PITHD1, MIB1, NDUFB11, METTL5, H2AZ1, TLE5, MICOS13, PVRIG, LAMTOR5, BRK1, COX6B1, BRMS1, SLC60A2, GSTP1, CIAO2B, UBB, TMEM219, AKAP11, RPS28, UBE2L3, CENPW, DHRS4L2, MEGF11, MFSD8, NFKBIA, NAA38, CETN2, RPS27A, ZNF623, CCDC59, TMEM147, RPS6, MAK, MRPL54, RAB1B, ABT1, RPL36AL, SLF2, SLC35F5, CHCHD1, PRPF31, ATP6V0E1, COX4I1, MRPL55, TMA7, MUL1, PSME2, ZNF613, POLDIP2, ZNF765, ZNF81, GUK1, ZNF621, TOMM34, LANCL2, TAGLN2, LAMTOR2, FAM186B, ZNF543, SSU72, RANBP1, TCP1, SF3B5, CHMP2A, EIF3D, MBTPS2, GPKOW, PSMG3, ERVW-1, SUMO3, CARF, PSMD8, ATP6V1G1, HIGD2A, SAMM50, PRELID1, TWF2, SNRPB, NDUFA13, POLR2C, POLR2E, HECTD1, NCBP2AS2, UBE2Q1, PUF60, BABAM1, DNAJC4, RPF1, MAP1LC3B, ARPC2, RPL10A, ELOB, ARPC5L, PCNX1, FKBP2, CCDC12, ZNF280D, MICOS10, DCAF10, DNAJB12, EIF3F, ZNF585B, PSMB5, ZSCAN32, GTF2F1, ATP5MF, PSMA1, TOR2A, RAB11B, CIAPIN1, ZSCAN30, SPAG7, ALDOA, DUSP12, RPS20, PKN2, SLC25A28, RPL38, TAF1, CCT7, ACTR1A, EIF6, PSMB1, PSMB8, IFI27L2, CHD6, ZNF441, CENPB, MRPS15, NME1, ELP5, CDK11B, COX7C, ZNF91, PAIP2, ATP6V0C, STYXL1, RPL15, SNX17, PSMB3, EIF1B, PFDN1, SYNRG, USP37, TSSC4, DNAJB14, ZCRB1, CD160, GABARAPL2, ZNF511, WDR20, AP2S1, CHMP4B, PSMA4, LRIG2, RBM42, RPL21, HMG20B, BAG1, ZNF518A, RPL23A, MRPS7, MRM3, TAF10, ANAPC15, MLF2, TUFM, TAF11, COPZ1, UBXN1, MRPL21, HSBP1, DNAJA1, ZNF506, MTA2, POP7, RPL5, FASTKD5, ZFP14, SH3YL1, ARF5, SNAPC3, PDC, INO80D, TMEM183A, VPS13C, NUDT1, PSMA7, ZNF445, RPL36A, ERI3, PSMC3, EID2, GNB2, EIF5AL1, ERP29, ZMAT5, GMFG, MRPS21, GPR108, UBL5, REV1, SNAPC2, RBM12B, EMC6, EOLA2, RHOA, YWHAE, ZNF808, TRAPPC2L, GTF3C6, MED28, UQCRC1, CRYBB1, CIB1, MPV17L2, MAPKAPK5, BRWD3, EBP, FUNDC2, VPS25, ATP5PD, ATP8B1, VPS13D, ABHD11, TTPAL, ZNF549, ARHGDIA, ERAL1, ZNF292, FNDC3A, NUDT22, TIMM8B, ATP6V1E1, TCF20, C8orf44-SGK3, PSMD3, NDUFB2, RPL10, DUSP23, UQCC3, SBDS, YIPF3, SEC61B, KRABD5, RNF7, PCNX4, RPL23, VAMP8, SHPRH, EMC3, SDHB, JTB, NDUFS5, LGALS1, EIF3I, PLEKHJ1, NR2C2, GTF2B, TPI1, SNRNP25, ZNF283, DCTPP1, ZNF226, DRG1, ERCC6, TSR3, ATP6V0B, RPS13, MAPKAP1, RPL13, C9orf78, SCYL3, SLC24A1, MGA, RPS18, MTCH1, MRPL58, RTRAF, GPATCH8, ATP5F1A, ZNF619, PQBP1, MAF1, RPS16, MSRB2, KARS1, PRDM10, RPS21, TRPM7, FAN1, ZBTB37, DNTTIP1, NABP2, C19orf53, GPS1, PEBP1, UQCR11, BOLA2B, ROMO1, MOAP1, RAB5C, SNRPD3, BLOC1S1, SMDT1, ATP5ME, NFAT5, RPL32, EMSY, PBDC1, LSM1, MRPL47, NENF, GPATCH3, NDUFB7, DNPH1, RPL31, ACER2, PGP, PTPMT1
Column: 12920_2021_975_MOESM2_ESM.xlsx-Table_S1-Unnamed_1
Caption: profiling dataset, we screened 955 SRP14 co-expressed genes in the TCGA AML cohort, including 7**2**  Additional file 2: Table S1. Co-expressed genes of SRP14 in TCGA AML cohort. Table S2. Co-expressed genes of SRP14 in GSE12417 AML cohort. Table S3. Functional enrichment results of SRP14 and its co-expressed genes in TCGA AML cohort. Table S4 Functional enrichment results of SRP14 and its co-expressed genes in GSE12417 AML cohort. Table S5. Functional enrichment analysis of 44 positive correlation genes common to both cohorts. Table S6. GSEA analysis between low and high SRP14 phenotypes in TCGA cohort using the C5 reference gene set. Table S7. GSEA analysis between low and high SRP14 phenotypes in TCGA cohort using the C2 reference gene set. Table S8. GSEA analysis between low and high SRP14 phenotypes in GSE12417 cohort using the C5 reference gene set. Table S9. GSEA analysis between low and high SRP14 phenotypes in GSE12417 cohort using the C2 reference gene set. Table S10. DEGs for TCGA cohort. Table S11. DEGs for GSE12417 cohort

Genes (747): MLLT11, KLHDC2, TSLIG3A, LANCL1, VNN2, GRINA, PPIF, ZNF83, IL1RN, PILRA, CTSL, FKBP15, TOM1, KCNK5, NKG7, LPCAT1, CFDP1, TOMM70, PLEKHO2, IL13RA1, MAP3K3, CPM, MTF1, SIGLEC9, EFHC1, FTL, MTMR14, RPL10A, PFDN4, CLEC4A, WBP2, NAGK, CHD9, PPARD, DARS1, TRIM68, TRIAP1, IL16, SERPINB8, CDK2AP1, CAPG, BBS1, CNPY3, LY96, PDE4A, CCNB1IP1, UFM1, HERC2, HACD1, ADAP2, HERPUD1, LONRF3, CD1D, FLOT1, ZYX, GPR65, OTUD3, LILRB4, SETD4, CTSS, SMPDL3A, PRMT3, RASSF4, ZNF85, LIMA1, CCR1, RPS25, PAICS, TOMM20, ATP6V1F, PRPF19, HESX1, P2RX4, ASGR2, TMEM242, MEGF9, LILRB2, LAPTM4B, STS, CASP6, TLN1, DENR, FCGR2C, TP53I11, TYMP, REEP5, ZNF639, MRPL9, GRK6, CDKN2D, PLD3, SCPEP1, TCN2, FSCN1, NDUFS4, DDX52, AP2A2, HLA-C, RNF141, AKAP13, FCGRT, LILRA5, GAA, METTL5, DHX40, ANKMY2, DMAC2, RPL31, SNRPF, NACC2, BSPRY, SLC22A4, PLBD1, ORC4, DHRS9, SLC29A2, CBX3, CYBB, ADGRE3, PTPN18, BRD8, SAMHD1, GOT2, DVL2, RINT1, RPS27A, LYRM1, PSMA1, NLRP1, ZNF529, POLI, POLR2G, DLD, MNDA, GPN1, NBEAL1, ANXA5, SEC61B, FYN, ARHGEF11, PHB2, NCF2, RWDD3, RPS7, MAST3, LSM3, LZTFL1, JTB, SNX27, EIF3M, TPP1, INVS, EIF3H, STK10, HAUS5, GUCA2B, C11orf58, KLF4, KARS1, TLR2, PSMC6, GOLGA8A, THOC7, ZNHIT6, CCNG1, EIF3E, ATP5F1C, INTS13, STX3, CX3CR1, RAB5C, MAPK1, CEP83, PLPPR2, IPO5, MYO1F, CORO2A, CTSD, ALMS1, PRICKLE4, PGAP6, BCL6, NHP2, VPS51, IGF2R, PDCD2, SGSH, ZNF43, LYRM4, SLC11A1, ASGR1, CAAP1, SPCS1, ITGB3BP, SLC7A7, BTG3, H3-3A, SECTM1, TNFSF12, EIF3C, GATA2, APLP2, STX11, NBEAL2, NAE1, RABGGTA, KCTD12, SNRNP27, SULT1A2, PAIP1, SOCS2, ACTR10, IFT25, SH3BP5, MICU2, TSPYL1, PPIP5K2, GNA15, AHI1, ARPC4, SLA, RPL36, MCOLN1, POU2F2, FAM162A, XBP1, ZNF329, AP1S2, NPC2, MYL6B, LCT, SPATA7, GTF3A, GCSH, PTCD3, GNS, SET, SLC15A3, RAD17, UBTD1, MAFB, STK26, ATP2C1, ABR, HTATSF1, ST13, GASK1B, GRK3, ATG101, WDR19, AMD1, CAMK1, IFT57, HLA-B, COQ8A, PEA15, NOP14, FAM50A, FCN1, CR1, COXFA4, AOAH, KCNQ1, MARCO, SNRPD2, MYO7A, ZDHHC7, FBP1, SIRT7, EFHD2, SDR39U1, KRT23, TSC22D1, CEBPB, AGFG1, PLAAT3, TRIT1, DNMT3B, NDUFS5, WT1, WARS1, HK3, IGSF6, MRPL42, HMGN1, RBBP7, COX11, PLGRKT, EIF3L, TARBP1, P2RY2, TADA3, GNAI2, ALDH3B1, ITGB2, GM2A, MRPL3, TCTN1, MATR3, ABCD1, GRN, IMPDH1, IQCB1, YWHAQ, ARHGDIA, UBE2E1, APEX1, SERPINA1, CETN2, HCK, MYO9B, TFB2M, EHD1, PRKCD, SFT2D3, LYST, FYB1, FKBP3, SH3BGR, IMPDH2, LRP1, CFLAR, PRKACA, NADK, TIMCC, CLTB, MAPK7, EI24, FGR, DDX27, TBL1X, NDUFC1, PTPRE, TPST1, IFI30, ZZZ3, HEXB, ZNF571, VBP1, LDLR, RTRAF, RCN2, COPS4, SLC25A14, MAP7, MAPK13, GRB10, CUTA, SERF1A, RAB38, TCEAL9, HNRNPD, IFT74, SLC38A12, GLYR1, ZPR1, MDC1, METAP1, PTK2B, ITGAX, CDKN1C, HMOX1, ZNF318, TXNL1, KAT2A, RPS21, PTGES3, GLO1, PHC1, ACSL1, ATP5F1A, ZNF22, RRAS, SASH3, CD14, PDXK, KTN1, LILRA3, ADGRA2, CREBZF, RPL12, CFL1, RPL27, YARS2, BMI1, HNRNPR, DDHD2, NAP1L1, MRPL16, RPL22, STXBP2, CYRIA, FGL2, UBA5, ARAP1, ZSCAN18, KLHL9, BZW2, NRBP1, RXRA, TRAPPC2, UNC119B, CMC2, CKAP4, MTRF1L, TAGLN, S100A11, CES1, EEF1B2, POGLUT2, EXOSC10, ADGRG1, STOML2, IFT88, ZNF226, APOBR, NCK1, GOLGA6L4, FLNA, ENTPD1, PXN, GADD45B, MMADHC, TCEAL1, NDUFB4, OLA1, CSF3R, GOLM1, BMPR2, EIF2D, ZNF432, HLA-F, CDA, PRDX6, TSPYL4, SLC36A1, SPIN2A, ETAA1, TP53BP1, LCP1, PAQR3, NPL, C5AR1, RGS19, COMMD3, GLG1, URI1, SPECC1L, RWDD1, NOL7, PITPNM1, VEGFA, AGBL5, RPS17, HLA-A, IL10RB, MRPS30, PIGH, ATP6V0D1, CPSF6, TRMT61B, ARAP3, UPF3B, ARHGAP26, CCNC, RBM47, KIAA0513, UBAP2, BTF3, OFD1, CDK5RAP1, COL4A5, ZNF304, AK6, P4HB, BTBD1, SRGAP2, ALDH5A1, SLC1A4, VASP, TFEB, DHX15, VAMP3, RSL24D1, TRMT11, ARRB2, ZNF84, PTAFR, PFDN2, TMEM176B, PLAGL1, CEP70, FMNL1, CD163, ACTB, PCSK5, PSAP, CORO1A, TLR4, RPL9, IL17RA, LGALS3, RNH1, RNF125, TBC1D9, TASP1, TUBA4A, IQGAP1, MRPS35, LILRA6, UQCRQ, LRBA, RPS29, NOP53, VPS37C, PKIG, ARGLU1, RPL24, TIMM13, DIAPH1, ZNF587, CLN3, HPRT1, PKM, SSB, SNF8, TTLL4, PARP2, TNFRSF1B, CHST15, HPSE, CFP, NOL11, FUBP1, GPSM3, SELENOP, CAMLG, CD4, FCF1, CPA3, SMARCE1, GRPEL1, MGAT1, LAPTM5, MRPS27, GTF3C3, MRPL22, RHBDF2, ADORA2B, MAGED1, TM9SF4, MS4A4A, CYTL1, GAS7, MTMR11, CRISPLD2, LSM5, EPB41L3, SIRPA, MTMR2, ASAP1, RIN1, IL10, ZNF587B, SINHCAF, ESD, ADA2, TAF7, SIGLEC7, RPLP0, NME7, NT5C1B-RDH14, SLC2A6, FASTKD2, G0S2, PSTPIP1, PDLIM1, NSA2, LILRB1, ZBTB5, NDUFA5, MCUB, SGK1, COX6C, CYP1B1, GGA2, TCEA1, LHX2, YLPM1, SPI1, AKR1C3, MNS1, RPL37, MS4A6A, TMEM267, ATP1B1, OSBPL9, FRAT2, ARHGEF10L, NUCLEOLIN, PLK3, TFPI, LDHB, DPH5, VCAN, TLR5, VDR, IFNGR2, NOD2, GUCY1A1, ZNF195, PDS5A, LGALS2, KIT, FHIT, CD86, SMARCD3, CD68, TRIM37, BST1, FCER1G, KDM6B, NAGA, TCERG1, FCGR2A, DDX50, ICAM1, NRGN, UBA2, CCNI, BDH2, SIRPB1, THEMIS2, RNASE6, PPFIBP2, PCNP, CAMTA2, TPD52L2, PMPCB, SSBP2, RASSF2, BTBD3, SKP1, ATXN10, PEBP1, SERPINB10, AGTPBP1, TCEAL4, GGCT, HNRNPK, FPR1, TMEM176A, TBX3, IFT81, ADH5, C18orf32, HINT1, SMC4, NBPF10, TIMM9, PITPNC1, INTS8, ATP5PO, LRRC40, ID1, AIM2, SOX4, SRP14, MYO5C, PSMA2, EEF2, PLEC, FAHD2A, TEX30, APOBEC3A, RPS24, HLA-G, FXYD6, COX7C, STMN1, SV2A, NR2C1, LRPPRC, CEBPD, ZNF273, GSR, ADSL, CCT8, OGT, ATP5PB, AASDHPPT, FCAR, UPF3A, QPRT, ZFAND1, S100A9, TLR8, CST3, ZNF512B, CTSB, COX7A2, TFDP2, CD300C, NAA40, SNRPD1, SLC1A3, CD93, GDF11, NCF1, CTSH, RIN2, IL10RA, IRF8, SSBP1, ENOSF1, ZNF254, SIAH1, WDFY3, LOC102724250, LILRA2, BEX3, DMAC2L, TRABD, STX10, HBEGF, ACACA, LSM7, ABCC3, FCGR1A, PLXNA3, LILRB3, IQSEC1, TZMP1, CCT4, NPM3, LILRA1, HMGN5, BLOC1S1, PAPSS2, YES1, S100A12, RPL15, CUTC, NPM1, ITM2A, MLC1, TBC1D2
Column: 12920_2021_975_MOESM2_ESM.xlsx-Table_S2-Unnamed_1

Genes (169): FIGN, ADAMTS19, POU3F3, SH3GL3, HCN1, SHOX2, EDIL3, POSTN, POPDC1, HPSE2, HOXC10, OR10H5, PRMT8, EPHA3, TDRD12, PCDHB8, TBX4, PRL, DEFA4, WSCD2, PRICKLE2, MNX1, SPANXB1, HMX2, ARSF, NPHS2, CTAG2, COL20A1, PITX1, C1orf141, MPDZ, TMEM196, TCF23, ATP1B4, MAGEC1, SBK2, HMX3, CD177, SLC10A2, SP9, GSX1, EPHA5, GABRA2, SOX11, PPP1R17, ANOS1, PNMA5, KCNH6, OVCH2, HOXC6, FOXF1, HMSD, LRRC3B, NDST4, HTR1B, HOXA13, PTGIS, C2, EPB41L3, GPR25, CNTNAP5, OLAH, VWA2, CFAP99, HES4, PCDHB10, TCEAL7, GABRG2, AVP, PTPRD, ONECUT1, PDE10A, SPATS1, NGB, SDC2, CTNND2, SLC30A8, C1QB, EGR4, HOXB9, EPYC, LEP, IRX6, VAT1L, SHISAL1, C1orf87, C2CD4B, JPH1, GABRG1, RHCG, TBL1Y, PLPPR1, PRG3, ID1, RHOXF2B, MMP7, NOS1, UTF1, B3GALT5, PTPRZ1, DKK1, TBXT, TRDN, FOXC2, RASEF, CTSV, RYR2, CFHR3, AJAP1, SLC1A6, EN2, CYP27C1, GALNT13, PEG10, HOXD13, POU1F1, SBK3, MINDY4B, FSTL5, PTCHD4, MT1H, HYAL4, TNFSF11, CDH18, NCR2, THSD4, CCL23, KCNN2, FYB2, DNAJC5G, HOXC12, DUSP21, MYO16, BEGAIN, SLC25A48, HLF, SOX1, RORB, C1QA, SEMA3D, GRIN2B, PCDHB9, CDH9, FCGR3A, TRPV4, COL11A1, MPPED2, GABRB2, PRSS2, IL22RA2, SLC6A2, SMIM2, SYT4, LRFN2, HOXC9, HOXB8, SLC7A3, ADGRG7, COL21A1, PAX2, PCDHB16, CAPN13, NR0B1, DBX2, GABRA1, BBOX1, THSD7A, TDRD15, ADGRF1
Column: 12920_2021_975_MOESM2_ESM.xlsx-Table_S10-Table_S10_List_of_DEGs_for_TCGA_cohort

Paper: PMC8120815
